Paper: PMC7131892 (part 39 of 222)
Gene lists read by software from the paper's tables and supplementary files (Rummagene). Names were converted to human gene symbols, whatever the organism studied; row order is not kept.

Column: NIHMS1554664-supplement-Sup_DataSet_5.xlsx-GO_SCZ-Unnamed_228
Caption: top of the list by performing an incremental enrichment analysis (Methods, see Supplementary Data 4–**5**)  Supplementary Data 5 Gene ontologies of brain disorder risk genes based on cMAGMA
Genes (24): ARC, BRINP2, BUB1, CALR, CPEB2, EIF4A2, ELP2, IQGAP1, KRT15, NMNAT3, NR2F1, PSMD1, PTPN14, RRS1, RXRA, SHTN1, SMARCC2, TBX1, TFAP2A, TIAM1, TRAIP, TSEN15, TTLL9, UBQLN4

Column: NIHMS1554664-supplement-Sup_DataSet_5.xlsx-GO_SCZ-Unnamed_229
Caption: top of the list by performing an incremental enrichment analysis (Methods, see Supplementary Data 4–**5**)  Supplementary Data 5 Gene ontologies of brain disorder risk genes based on cMAGMA
Genes (24): AIMP1, ATP2B2, BAHD1, CARS2, CENPX, ETV4, KCNJ11, KIF3A, KRT38, MITF, NKX2-6, NODAL, POU4F1, RBM20, SGSM2, TAF8, TLR2, TOMM20, TOP1, UBE2F, UNC13B, VPS28, WT1, ZBTB18

Column: NIHMS1554664-supplement-Sup_DataSet_5.xlsx-GO_SCZ-Unnamed_230
Caption: top of the list by performing an incremental enrichment analysis (Methods, see Supplementary Data 4–**5**)  Supplementary Data 5 Gene ontologies of brain disorder risk genes based on cMAGMA
Genes (24): ARHGDIA, DDX19B, GIGYF2, GRM3, HELT, INSR, KRTAP4-4, LIME1, MAFF, MGARP, MYL11, MYPOP, NCOA2, NRG1, PRKN, RCC1, SERINC5, SPRY4, SQSTM1, TADA1, TTPA, TUBG1, VCPIP1, WDR36

Column: NIHMS1554664-supplement-Sup_DataSet_5.xlsx-GO_SCZ-Unnamed_231
Caption: top of the list by performing an incremental enrichment analysis (Methods, see Supplementary Data 4–**5**)  Supplementary Data 5 Gene ontologies of brain disorder risk genes based on cMAGMA
Genes (24): ADAM10, BMPR2, CPLX3, ERBB2, FZD2, GGH, JMY, KRT13, MTF1, MTO1, MYO1E, NHLH2, NOS3, NPHP4, NRIP1, RINL, SCAF8, SGCZ, SKI, SYCE1, SYVN1, TRAF6, UBE2L3, USP3

Column: NIHMS1554664-supplement-Sup_DataSet_5.xlsx-GO_SCZ-Unnamed_232
Caption: top of the list by performing an incremental enrichment analysis (Methods, see Supplementary Data 4–**5**)  Supplementary Data 5 Gene ontologies of brain disorder risk genes based on cMAGMA
Genes (24): ALDH7A1, ANG, DNAH3, GRID2IP, IFT172, ISY1, KHK, KLHDC8B, KRT9, MAP1B, MAPK11, MED21, NAT10, NME6, PARVB, PAX5, POLG, PSMD2, SATB1, USP24, VAV1, WNT9B, ZBTB7A, ZNF609

Column: NIHMS1554664-supplement-Sup_DataSet_5.xlsx-GO_SCZ-Unnamed_233
Caption: top of the list by performing an incremental enrichment analysis (Methods, see Supplementary Data 4–**5**)  Supplementary Data 5 Gene ontologies of brain disorder risk genes based on cMAGMA
Genes (24): ADCY3, BHLHA15, CDYL, DYNC1I1, EVL, GATA2, HOXB13, KIF20B, KLHL32, KRT20, MTA1, PDE3A, POLR2M, RNASEL, SHISA8, SLC25A32, SMAD2, SOD1, SPATA6, STAC3, STH, TCF4, TICRR, USP1

Column: NIHMS1554664-supplement-Sup_DataSet_5.xlsx-GO_SCZ-Unnamed_234
Caption: top of the list by performing an incremental enrichment analysis (Methods, see Supplementary Data 4–**5**)  Supplementary Data 5 Gene ontologies of brain disorder risk genes based on cMAGMA
Genes (22): ACTC1, ADGRB1, ARID3B, ATP5MC1, BCAS3, CNGA4, DCST1, EIF3F, EP400, ETV5, EVI5L, GPT2, KRT27, LHCGR, MOS, NR2F2, RBP4, RC3H1, TRPV1, UBE2H, UBP1, ZNF431

Column: NIHMS1554664-supplement-Sup_DataSet_5.xlsx-GO_SCZ-Unnamed_235
Caption: top of the list by performing an incremental enrichment analysis (Methods, see Supplementary Data 4–**5**)  Supplementary Data 5 Gene ontologies of brain disorder risk genes based on cMAGMA
Genes (22): ACTC1, ANKZF1, ARHGEF19, BCL2, BCL9L, CARMIL2, CKB, DRC11, GATA6, JAZF1, MAFG, MRPS9, MSTN, MUS81, PDLIM7, RNF220, RUVBL1, SETD3, SHANK3, SLC8A1, TET1, TSHZ1

Column: NIHMS1554664-supplement-Sup_DataSet_5.xlsx-GO_SCZ-Unnamed_236
Caption: top of the list by performing an incremental enrichment analysis (Methods, see Supplementary Data 4–**5**)  Supplementary Data 5 Gene ontologies of brain disorder risk genes based on cMAGMA
Genes (23): ASPG, ATP13A2, BRSK1, DDN, DOC2B, FMC1-LUC7L2, GABPA, GUCY2D, H2AC20, HADH, MRTFB, NEB, NHLRC1, PELP1, PWP1, REG3A, SHMT1, SHROOM3, SRC, STT3B, SYTL1, TNKS, ZGPAT

Column: NIHMS1554664-supplement-Sup_DataSet_5.xlsx-GO_SCZ-Unnamed_237
Caption: top of the list by performing an incremental enrichment analysis (Methods, see Supplementary Data 4–**5**)  Supplementary Data 5 Gene ontologies of brain disorder risk genes based on cMAGMA
Genes (22): ATP6V0D1, CPLANE2, DDX56, FOXH1, GRIN2B, H2AC21, IGF1R, IHO1, LCE1D, LEF1, MYO5A, PCBD1, PYHIN1, RAD23A, RNF20, RXRA, SETD3, SOX2, STRIP1, SUMO2, TP53, ZNF335

Column: NIHMS1554664-supplement-Sup_DataSet_5.xlsx-GO_SCZ-Unnamed_238
Caption: top of the list by performing an incremental enrichment analysis (Methods, see Supplementary Data 4–**5**)  Supplementary Data 5 Gene ontologies of brain disorder risk genes based on cMAGMA
Genes (21): ACTG1, DPP4, DVL3, EPRS1, IQGAP1, OVOL1, P2RX2, PDE6A, PPARGC1B, PSMD6, PURA, RECQL4, RGL1, RIMKLB, SEC24B, TOP6BL, VHLL, YOD1, ZBTB14, ZBTB20, ZNF750

Column: NIHMS1554664-supplement-Sup_DataSet_5.xlsx-GO_SCZ-Unnamed_239
Caption: top of the list by performing an incremental enrichment analysis (Methods, see Supplementary Data 4–**5**)  Supplementary Data 5 Gene ontologies of brain disorder risk genes based on cMAGMA
Genes (21): ABCF3, AP2M1, ATP8A2, CBX4, CREB3L2, DNER, GLYATL1, GRIP1, IMP4, KRT2, MAPK8IP3, MIXL1, MYO1C, PDPK1, RCHY1, SIAH1, SIAH2, STXBP5L, TBX1, TDRD12, ZNF536

Column: NIHMS1554664-supplement-Sup_DataSet_5.xlsx-GO_SCZ-Unnamed_240
Caption: top of the list by performing an incremental enrichment analysis (Methods, see Supplementary Data 4–**5**)  Supplementary Data 5 Gene ontologies of brain disorder risk genes based on cMAGMA
Genes (21): ARID2, CD2AP, CDK9, DTX3L, EIF4A1, GDF3, LEMD3, LRP5, MARS1, MUC1, PRICKLE1, RELA, SHMT2, SMAD4, STOML3, TBCK, TP53, TRIM33, TSHZ2, USP16, ZNF277

Column: NIHMS1554664-supplement-Sup_DataSet_5.xlsx-GO_SCZ-Unnamed_241
Caption: top of the list by performing an incremental enrichment analysis (Methods, see Supplementary Data 4–**5**)  Supplementary Data 5 Gene ontologies of brain disorder risk genes based on cMAGMA
Genes (21): BAP1, BRD4, BTC, CACNA1A, CAMK2D, CLPB, COL2A1, CTNND1, FBXL22, FN3K, HPSE, NDN, PAX5, PDE6B, SFR1, SGCZ, SP1, TAL1, TEX10, TOP1, USP18

Column: NIHMS1554664-supplement-Sup_DataSet_5.xlsx-GO_SCZ-Unnamed_242
Caption: top of the list by performing an incremental enrichment analysis (Methods, see Supplementary Data 4–**5**)  Supplementary Data 5 Gene ontologies of brain disorder risk genes based on cMAGMA
Genes (20): APP, ATCAY, CEP20, CUL4A, DNAI3, LDB1, LIPM, MAPK11, MORF4L1, NRG1, PDPN, PRKN, RERE, RNF168, RYR1, SOX1, SREBF2, TOPORS, TRMO, UBE2C

Column: NIHMS1554664-supplement-Sup_DataSet_5.xlsx-GO_SCZ-Unnamed_243
Caption: top of the list by performing an incremental enrichment analysis (Methods, see Supplementary Data 4–**5**)  Supplementary Data 5 Gene ontologies of brain disorder risk genes based on cMAGMA
Genes (21): BNIP2, CAPN10, CATSPERB, CDC42BPB, CENPS, FIGLA, GFRA3, GPT, HFM1, IKZF1, JUP, KLHL14, MAD2L1, MATN1, MYL6B, NCBP1, PSMD13, RORB, SETDB1, SKI, SMYD3

Column: NIHMS1554664-supplement-Sup_DataSet_5.xlsx-GO_SCZ-Unnamed_244
Caption: top of the list by performing an incremental enrichment analysis (Methods, see Supplementary Data 4–**5**)  Supplementary Data 5 Gene ontologies of brain disorder risk genes based on cMAGMA
Genes (21): DAAM2, DHX57, DMWD, ELK4, FBXO8, GATAD2B, GNAT2, KRT28, MARCHF5, NACA, PHACTR4, POU3F2, PPP1CC, PPP2R2D, RPL35, SOX18, SRR, STAC3, TPM1, WDTC1, WNT4

Column: NIHMS1554664-supplement-Sup_DataSet_5.xlsx-GO_SCZ-Unnamed_245
Caption: top of the list by performing an incremental enrichment analysis (Methods, see Supplementary Data 4–**5**)  Supplementary Data 5 Gene ontologies of brain disorder risk genes based on cMAGMA
Genes (21): AHCYL1, CTBP1, DSG4, ERCC4, FGD2, GSTM3, HELQ, LAYN, MAFB, MEIS1, NKD1, NR2F2, PRKACB, RANBP3L, RPS6, RXRA, SVIL, USP7, VANGL2, WT1, WWP2

Column: NIHMS1554664-supplement-Sup_DataSet_5.xlsx-GO_SCZ-Unnamed_246
Caption: top of the list by performing an incremental enrichment analysis (Methods, see Supplementary Data 4–**5**)  Supplementary Data 5 Gene ontologies of brain disorder risk genes based on cMAGMA
Genes (21): BCL9L, COPS3, DLX1, DZIP1, EBF2, FOXD3, GOT1L1, ITSN1, KDF1, MCRS1, MDM4, MED27, MYH6, PSMD6, RAB13, RBM15, RNF180, TAF8, TIAM2, TOM1L2, ZFP90

Column: NIHMS1554664-supplement-Sup_DataSet_5.xlsx-GO_SCZ-Unnamed_247
Caption: top of the list by performing an incremental enrichment analysis (Methods, see Supplementary Data 4–**5**)  Supplementary Data 5 Gene ontologies of brain disorder risk genes based on cMAGMA
Genes (21): ANXA1, AURKAIP1, CEBPA, CRTAP, EGFR, GATA6, KEL, KIF15, KIF26B, KLHL9, MIXL1, NARS2, PKLR, PLAC8, RXRA, SFN, SHISA9, SIRT7, SUPT3H, TONSL, USP49

Column: NIHMS1554664-supplement-Sup_DataSet_5.xlsx-GO_SCZ-Unnamed_248
Caption: top of the list by performing an incremental enrichment analysis (Methods, see Supplementary Data 4–**5**)  Supplementary Data 5 Gene ontologies of brain disorder risk genes based on cMAGMA
Genes (21): ACTG2, ALKBH8, CHMP6, DENND2A, FOXH1, HARS1, HNF1A, HOXA10, IRF7, MCRS1, MYMK, NME1, PARP1, RFC4, RYR2, SETD7, SMAD4, TMUB1, TRRAP, UBE2J1, ZDHHC21

Column: NIHMS1554664-supplement-Sup_DataSet_5.xlsx-GO_SCZ-Unnamed_249
Caption: top of the list by performing an incremental enrichment analysis (Methods, see Supplementary Data 4–**5**)  Supplementary Data 5 Gene ontologies of brain disorder risk genes based on cMAGMA
Genes (20): ABCE1, ARPIN, ATP6V1C2, C9orf72, CDC26, CEP162, DLL1, EGFR, GBA1, GTF2B, H2AX, KYAT1, LTN1, MAML1, P2RX2, PSMD12, SLC39A3, SP1, UBAP1, XIRP2

Column: NIHMS1554664-supplement-Sup_DataSet_5.xlsx-GO_SCZ-Unnamed_250
Caption: top of the list by performing an incremental enrichment analysis (Methods, see Supplementary Data 4–**5**)  Supplementary Data 5 Gene ontologies of brain disorder risk genes based on cMAGMA
Genes (20): BBS5, CDCA5, CNTD1, COPS8, DNER, EIF2B5, EPHA2, KIF6, LCA5, LRRC10, NME2, PAH, PBX1, PJA2, PNPT1, SHC3, SLX4, SPINK6, SRSF2, VCP

Column: NIHMS1554664-supplement-Sup_DataSet_5.xlsx-GO_SCZ-Unnamed_251
Caption: top of the list by performing an incremental enrichment analysis (Methods, see Supplementary Data 4–**5**)  Supplementary Data 5 Gene ontologies of brain disorder risk genes based on cMAGMA
Genes (20): ABCA1, AHI1, CCNA2, FOXE1, GATM, GPX1, HORMAD2, MAPK12, MDM4, MSX1, MYBL1, NUGGC, PRDM14, PSMC3, THUMPD2, TRIM13, TWF2, USP6NL, WDTC1, ZNF653

Column: NIHMS1554664-supplement-Sup_DataSet_5.xlsx-GO_SCZ-Unnamed_252
Caption: top of the list by performing an incremental enrichment analysis (Methods, see Supplementary Data 4–**5**)  Supplementary Data 5 Gene ontologies of brain disorder risk genes based on cMAGMA
Genes (20): ABTB2, ALOXE3, BCL10, BRK1, CTPS1, FZD5, HASPIN, KIF27, KLHL41, MBD5, MYT1L, NCAM1, NOTCH1, PAX5, RPS24, SRD5A1, TAF6L, TRIM71, TTLL4, XRCC6

Column: NIHMS1554664-supplement-Sup_DataSet_5.xlsx-GO_SCZ-Unnamed_253
Caption: top of the list by performing an incremental enrichment analysis (Methods, see Supplementary Data 4–**5**)  Supplementary Data 5 Gene ontologies of brain disorder risk genes based on cMAGMA
Genes (17): ALOX12B, ARMC9, BTRC, CCN1, CDC42EP2, GMEB1, NCOR2, PIK3R1, PSMB10, QARS1, RYR1, SH2B1, SSB, TEAD1, TMEM79, VCP, ZEB1

Column: NIHMS1554664-supplement-Sup_DataSet_5.xlsx-GO_SCZ-Unnamed_254
Caption: top of the list by performing an incremental enrichment analysis (Methods, see Supplementary Data 4–**5**)  Supplementary Data 5 Gene ontologies of brain disorder risk genes based on cMAGMA
Genes (18): AGXT, BAG5, CRHBP, DOCK1, IHH, LAMA2, MITF, POLR3A, PRKACB, RNF212, RNF212B, SHARPIN, TCF4, TSGA10, UBA52, WDR12, WNT4, WRN

Column: NIHMS1554664-supplement-Sup_DataSet_5.xlsx-GO_SCZ-Unnamed_255
Caption: top of the list by performing an incremental enrichment analysis (Methods, see Supplementary Data 4–**5**)  Supplementary Data 5 Gene ontologies of brain disorder risk genes based on cMAGMA
Genes (18): ALOX15B, ATP5F1C, BLM, BTBD18, CARNS1, CIB2, CUL5, EOMES, GEN1, HELT, INTS14, LMO4, MRTFA, MYSM1, PHIP, PIH1D2, PSMB11, SSRP1

Column: NIHMS1554664-supplement-Sup_DataSet_5.xlsx-GO_SCZ-Unnamed_256
Caption: top of the list by performing an incremental enrichment analysis (Methods, see Supplementary Data 4–**5**)  Supplementary Data 5 Gene ontologies of brain disorder risk genes based on cMAGMA
Genes (18): ANAPC16, AURKB, DDX21, EPS8, GPR161, H4C16, IGFBP1, KRTAP9-7, MESP2, MTA2, NMNAT1, ODF2, PPA2, RNF103, SVIL, TGFBR2, USP17L30, ZNF281

Column: NIHMS1554664-supplement-Sup_DataSet_5.xlsx-GO_SCZ-Unnamed_257
Caption: top of the list by performing an incremental enrichment analysis (Methods, see Supplementary Data 4–**5**)  Supplementary Data 5 Gene ontologies of brain disorder risk genes based on cMAGMA
Genes (17): ARNT, ASB14, ATF3, ATP6V1B2, BICD1, C14orf39, CLASP2, HMGA2, HSP90B1, INTS12, KRTAP11-1, MTF1, MYH6, PDCL, PRIM1, PSMC3, STAT5B

Column: NIHMS1554664-supplement-Sup_DataSet_5.xlsx-GO_SCZ-Unnamed_258
Caption: top of the list by performing an incremental enrichment analysis (Methods, see Supplementary Data 4–**5**)  Supplementary Data 5 Gene ontologies of brain disorder risk genes based on cMAGMA
Genes (17): FBXO17, GFRA1, HORMAD1, KEL, KRTAP13-2, LDB1, MCM7, PHYKPL, PLK1, PRICKLE2, RNF38, RRS1, STAR, TFB2M, THRB, YARS2, ZNF292

Column: NIHMS1554664-supplement-Sup_DataSet_5.xlsx-GO_SCZ-Unnamed_259
Caption: top of the list by performing an incremental enrichment analysis (Methods, see Supplementary Data 4–**5**)  Supplementary Data 5 Gene ontologies of brain disorder risk genes based on cMAGMA
Genes (16): ATP6V0D2, CALR, HESX1, KIF7, KRTAP8-1, LITAF, MAP1A, MSGN1, MSRA, MYO7A, PBXIP1, RABGAP1L, RYR2, SLC39A1, SYCP1, TARBP2

Column: NIHMS1554664-supplement-Sup_DataSet_5.xlsx-GO_SCZ-Unnamed_260
Caption: top of the list by performing an incremental enrichment analysis (Methods, see Supplementary Data 4–**5**)  Supplementary Data 5 Gene ontologies of brain disorder risk genes based on cMAGMA
Genes (16): CFAP300, CLPX, DDB1, DLL1, ELF3, HEYL, KRTAP20-2, NABP2, NCAPD3, NOTCH1, OSR1, PAX5, RASGRP3, SEPTIN1, SHMT1, TOP1

Column: NIHMS1554664-supplement-Sup_DataSet_5.xlsx-GO_SCZ-Unnamed_261
Caption: top of the list by performing an incremental enrichment analysis (Methods, see Supplementary Data 4–**5**)  Supplementary Data 5 Gene ontologies of brain disorder risk genes based on cMAGMA
Genes (15): CHUK, DLX1, EIF4EBP2, FARP1, FEV, KATNAL2, MTHFR, PBK, POU4F2, RCC1, RNF113B, SPRR4, SPRY1, SPTBN5, TCF4

Column: NIHMS1554664-supplement-Sup_DataSet_5.xlsx-GO_SCZ-Unnamed_262
Caption: top of the list by performing an incremental enrichment analysis (Methods, see Supplementary Data 4–**5**)  Supplementary Data 5 Gene ontologies of brain disorder risk genes based on cMAGMA
Genes (16): ATP5MG, FLI1, HAND2, KCTD6, KRTAP19-1, MAFG, MEIOC, NPFFR1, RANBP2, RIMKLA, RYBP, SOX18, SRA1, TTLL7, UBR3, WARS1

Column: NIHMS1554664-supplement-Sup_DataSet_5.xlsx-GO_SCZ-Unnamed_263
Caption: top of the list by performing an incremental enrichment analysis (Methods, see Supplementary Data 4–**5**)  Supplementary Data 5 Gene ontologies of brain disorder risk genes based on cMAGMA
Genes (16): BEND6, DALRD3, DPF3, GTF2A2, HEYL, HHIP, IFT172, KIFC2, MAPK15, PKP3, RNF181, SESN3, SFRP2, SMTNL1, TRAPPC8, ZGPAT

Column: NIHMS1554664-supplement-Sup_DataSet_5.xlsx-GO_SCZ-Unnamed_264
Caption: top of the list by performing an incremental enrichment analysis (Methods, see Supplementary Data 4–**5**)  Supplementary Data 5 Gene ontologies of brain disorder risk genes based on cMAGMA
Genes (16): ADCY3, ADPRHL1, ATP5PD, GLDC, GPR3, GPX1, HES5, ITGA2, KRTAP6-1, MTCL2, PARN, POU4F1, PPP1CB, RPL7L1, SFMBT1, UBE2V2

Column: NIHMS1554664-supplement-Sup_DataSet_5.xlsx-GO_SCZ-Unnamed_265
Caption: top of the list by performing an incremental enrichment analysis (Methods, see Supplementary Data 4–**5**)  Supplementary Data 5 Gene ontologies of brain disorder risk genes based on cMAGMA
Genes (15): ABCA3, ANGPT1, DYNC2LI1, FOXO1, FOXQ1, KRT76, NEUROG1, PFAS, PTK2, RIT2, RNF212B, RPS2, SAP30, TBC1D32, ZBTB14

Column: NIHMS1554664-supplement-Sup_DataSet_5.xlsx-GO_SCZ-Unnamed_266
Caption: top of the list by performing an incremental enrichment analysis (Methods, see Supplementary Data 4–**5**)  Supplementary Data 5 Gene ontologies of brain disorder risk genes based on cMAGMA
Genes (15): ARL3, FARSA, FER, HAND2, HEY1, HHEX, KRT6B, LMBRD1, OBSCN, OTUD7A, RSPO3, SCRT2, TDRKH, UTP4, ZNF536

Column: NIHMS1554664-supplement-Sup_DataSet_5.xlsx-GO_SCZ-Unnamed_267
Caption: top of the list by performing an incremental enrichment analysis (Methods, see Supplementary Data 4–**5**)  Supplementary Data 5 Gene ontologies of brain disorder risk genes based on cMAGMA
Genes (15): CDYL, CITED2, DLC1, GNA12, GUCA1C, KIF5C, KRT79, NOB1, PIPOX, QDPR, RABGEF1, RAD51B, SREBF2, SYCE3, UBE2E1

Column: NIHMS1554664-supplement-Sup_DataSet_5.xlsx-GO_SCZ-Unnamed_268
Caption: top of the list by performing an incremental enrichment analysis (Methods, see Supplementary Data 4–**5**)  Supplementary Data 5 Gene ontologies of brain disorder risk genes based on cMAGMA
Genes (15): CHTF8, FERD3L, FGD5, FZD6, H2AJ, IL31RA, MNS1, PDE3B, RORB, RPRD1A, SEPHS2, SMARCA5, TEX19, USP38, ZFP36L1

Column: NIHMS1554664-supplement-Sup_DataSet_5.xlsx-GO_SCZ-Unnamed_269
Caption: top of the list by performing an incremental enrichment analysis (Methods, see Supplementary Data 4–**5**)  Supplementary Data 5 Gene ontologies of brain disorder risk genes based on cMAGMA
Genes (15): BBS7, CTHRC1, DDX19A, EGFR, FEZF2, GJA1, PELP1, PLCB1, POU3F1, SOX18, TBX20, TERB1, TH, USP47, WHAMM

Column: NIHMS1554664-supplement-Sup_DataSet_5.xlsx-GO_SCZ-Unnamed_270
Caption: top of the list by performing an incremental enrichment analysis (Methods, see Supplementary Data 4–**5**)  Supplementary Data 5 Gene ontologies of brain disorder risk genes based on cMAGMA
Genes (15): ARHGAP12, ATP5ME, CEP57L1, EIF4A3, GABPA, HHEX, KRTAP5-5, MAFB, NCAPG2, OAZ2, SAP30L, TIAM1, TRNP1, TTLL8, UBB

Column: NIHMS1554664-supplement-Sup_DataSet_5.xlsx-GO_SCZ-Unnamed_271
Caption: top of the list by performing an incremental enrichment analysis (Methods, see Supplementary Data 4–**5**)  Supplementary Data 5 Gene ontologies of brain disorder risk genes based on cMAGMA
Genes (15): CHD3, CHEK2, E2F4, ELAC1, FGF18, GINS4, LCE3A, LONRF2, MED30, NR4A2, PINX1, POC1B, PPA1, RNF20, TTC8

Column: NIHMS1554664-supplement-Sup_DataSet_5.xlsx-GO_SCZ-Unnamed_272
Caption: top of the list by performing an incremental enrichment analysis (Methods, see Supplementary Data 4–**5**)  Supplementary Data 5 Gene ontologies of brain disorder risk genes based on cMAGMA
Genes (14): ATAD2, DACT1, DUS3L, KIF5B, KNTC1, LCE3E, NEDD1, NFIL3, NQO1, PID1, PRDM14, RAB11FIP1, RNF34, TEN1

Column: NIHMS1554664-supplement-Sup_DataSet_5.xlsx-GO_SCZ-Unnamed_273
Caption: top of the list by performing an incremental enrichment analysis (Methods, see Supplementary Data 4–**5**)  Supplementary Data 5 Gene ontologies of brain disorder risk genes based on cMAGMA
Genes (14): ADO, ATP6V0E2, CACNA2D1, CRB2, CREB3L1, CTU1, KRT73, NRG1, RAD51D, RNF139, SCRT2, STOX1, TCHP, ZHX1

Column: NIHMS1554664-supplement-Sup_DataSet_5.xlsx-GO_SCZ-Unnamed_274
Caption: top of the list by performing an incremental enrichment analysis (Methods, see Supplementary Data 4–**5**)  Supplementary Data 5 Gene ontologies of brain disorder risk genes based on cMAGMA
Genes (14): AUTS2, DNAI2, DRC2, EBF2, FBXL14, GTF2A1, KIT, KLF10, KRT5, L3MBTL1, NOTCH1, RPL11, SHMT2, SPINT1

Column: NIHMS1554664-supplement-Sup_DataSet_5.xlsx-GO_SCZ-Unnamed_275
Caption: top of the list by performing an incremental enrichment analysis (Methods, see Supplementary Data 4–**5**)  Supplementary Data 5 Gene ontologies of brain disorder risk genes based on cMAGMA
Genes (14): ADI1, ATF7IP, ATP6V1C1, BTRC, CEBPD, DGKI, ELK4, LCE5A, MYBL1, NSD1, PTEN, RAB15, RPS8, ZEB1

Column: NIHMS1554664-supplement-Sup_DataSet_5.xlsx-GO_SCZ-Unnamed_276
Caption: top of the list by performing an incremental enrichment analysis (Methods, see Supplementary Data 4–**5**)  Supplementary Data 5 Gene ontologies of brain disorder risk genes based on cMAGMA
Genes (14): ABCG4, ANKLE1, ANKRD2, BRAF, CEBPA, CELF1, FRS2, KIF18B, LCE1E, POU2F1, PYCR1, RPS7, SORD, TIMP4

Column: NIHMS1554664-supplement-Sup_DataSet_5.xlsx-GO_SCZ-Unnamed_277
Caption: top of the list by performing an incremental enrichment analysis (Methods, see Supplementary Data 4–**5**)  Supplementary Data 5 Gene ontologies of brain disorder risk genes based on cMAGMA
Genes (14): APPL1, BBS4, CARNS1, E2F7, FMNL2, HOXA10, ILK, KRT26, MAEL, SAFB, SIRT7, SLC25A21, ST14, USP19

Column: NIHMS1554664-supplement-Sup_DataSet_5.xlsx-GO_SCZ-Unnamed_278
Caption: top of the list by performing an incremental enrichment analysis (Methods, see Supplementary Data 4–**5**)  Supplementary Data 5 Gene ontologies of brain disorder risk genes based on cMAGMA
Genes (14): ABAT, BRAF, CHEK1, COPS2, CRTC2, DCHS1, FANCM, HOXB7, HSPA6, KAT5, KRT10, METTL25B, NRG2, ULK3

Column: NIHMS1554664-supplement-Sup_DataSet_5.xlsx-GO_SCZ-Unnamed_279
Caption: top of the list by performing an incremental enrichment analysis (Methods, see Supplementary Data 4–**5**)  Supplementary Data 5 Gene ontologies of brain disorder risk genes based on cMAGMA
Genes (13): ABCD2, ABHD2, AFMID, ISG20L2, KRT3, MESP1, NANOS2, NCK1, PWWP3A, RAPGEF6, TAF10, TBX6, TRIB1

Column: NIHMS1554664-supplement-Sup_DataSet_5.xlsx-GO_SCZ-Unnamed_280
Caption: top of the list by performing an incremental enrichment analysis (Methods, see Supplementary Data 4–**5**)  Supplementary Data 5 Gene ontologies of brain disorder risk genes based on cMAGMA
Genes (13): ABR, ADSS1, CHD2, GREM1, ITGB1, KLK12, MRNIP, PRKCB, SEPTIN12, SLX4, SMARCC1, TARS2, USF1

Column: NIHMS1554664-supplement-Sup_DataSet_5.xlsx-GO_SCZ-Unnamed_281
Caption: top of the list by performing an incremental enrichment analysis (Methods, see Supplementary Data 4–**5**)  Supplementary Data 5 Gene ontologies of brain disorder risk genes based on cMAGMA
Genes (12): GIP, INTS7, KALRN, KRT16, LRWD1, MAP1LC3B, NAB2, RNF213, SEC24D, SMAD3, TARS3, XRCC2

Column: NIHMS1554664-supplement-Sup_DataSet_5.xlsx-GO_SCZ-Unnamed_282
Caption: top of the list by performing an incremental enrichment analysis (Methods, see Supplementary Data 4–**5**)  Supplementary Data 5 Gene ontologies of brain disorder risk genes based on cMAGMA
Genes (13): ADIPOR1, CCDC40, DDX23, INTS3, LCE1A, MEIOB, MSGN1, NKX3-1, P4HB, PKN3, PLK3, RGPD4, YWHAB

Column: NIHMS1554664-supplement-Sup_DataSet_5.xlsx-GO_SCZ-Unnamed_283
Caption: top of the list by performing an incremental enrichment analysis (Methods, see Supplementary Data 4–**5**)  Supplementary Data 5 Gene ontologies of brain disorder risk genes based on cMAGMA
Genes (13): ASPNAT, ATP2A2, BTG2, C2CD3, CD3D, CEP131, EDNRA, KRT14, PIWIL2, SPTBN4, TAL1, TPRKB, UBXN2A

Column: NIHMS1554664-supplement-Sup_DataSet_5.xlsx-GO_SCZ-Unnamed_284
Caption: top of the list by performing an incremental enrichment analysis (Methods, see Supplementary Data 4–**5**)  Supplementary Data 5 Gene ontologies of brain disorder risk genes based on cMAGMA
Genes (13): ATP6V0D1, CENPU, DNAH12, EME2, FBXO45, HPDL, KRTAP17-1, PRKAA2, RBPJ, RCOR2, SHC1, TPGS1, ZC3H8

Column: NIHMS1554664-supplement-Sup_DataSet_5.xlsx-GO_SCZ-Unnamed_285
Caption: top of the list by performing an incremental enrichment analysis (Methods, see Supplementary Data 4–**5**)  Supplementary Data 5 Gene ontologies of brain disorder risk genes based on cMAGMA
Genes (13): AGRP, APP, DHX36, FGFR4, GBX2, GLMN, HYKK, KRTAP22-1, MBNL1, NFIA, POLR2D, SF1, SYCP1

Column: NIHMS1554664-supplement-Sup_DataSet_5.xlsx-GO_SCZ-Unnamed_286
Caption: top of the list by performing an incremental enrichment analysis (Methods, see Supplementary Data 4–**5**)  Supplementary Data 5 Gene ontologies of brain disorder risk genes based on cMAGMA
Genes (13): AKT1, CHAMP1, CLN3, DIS3L2, DVL3, E2F6, GDNF, GJA1, KCTD13, KRTAP19-6, REL, RUVBL1, ZBTB7B

Column: NIHMS1554664-supplement-Sup_DataSet_5.xlsx-GO_SCZ-Unnamed_287
Caption: top of the list by performing an incremental enrichment analysis (Methods, see Supplementary Data 4–**5**)  Supplementary Data 5 Gene ontologies of brain disorder risk genes based on cMAGMA
Genes (13): ATF5, CFAP74, DPYD, FBXW8, GRIN2C, H3-3A, KRTAP6-2, MED21, MYO1D, SEMA4C, SHC1, SHQ1, SMC5

Column: NIHMS1554664-supplement-Sup_DataSet_5.xlsx-GO_SCZ-Unnamed_288
Caption: top of the list by performing an incremental enrichment analysis (Methods, see Supplementary Data 4–**5**)  Supplementary Data 5 Gene ontologies of brain disorder risk genes based on cMAGMA
Genes (13): BCL2L11, DDX10, FMNL3, IDO2, KRTAP19-2, LYAR, PRC1, PRKACB, PSMD2, PYGO2, ROR2, SH2B2, SIN3A

Column: NIHMS1554664-supplement-Sup_DataSet_5.xlsx-GO_SCZ-Unnamed_289
Caption: top of the list by performing an incremental enrichment analysis (Methods, see Supplementary Data 4–**5**)  Supplementary Data 5 Gene ontologies of brain disorder risk genes based on cMAGMA
Genes (13): ACADSB, ADCY9, BICDL2, CXCL10, DNHD1, EOMES, GPR161, KRTAP19-4, LDB2, MZT1, PTPRR, TRIM72, TRMT10A

Column: NIHMS1554664-supplement-Sup_DataSet_5.xlsx-GO_SCZ-Unnamed_290
Caption: top of the list by performing an incremental enrichment analysis (Methods, see Supplementary Data 4–**5**)  Supplementary Data 5 Gene ontologies of brain disorder risk genes based on cMAGMA
Genes (13): ABCA13, ADCY10, ANGPT1, ARL13B, FABP1, IARS1, JAK1, KRTAP15-1, LRP5, MAGEF1, MAP10, NAF1, ZFPM2

Column: NIHMS1554664-supplement-Sup_DataSet_5.xlsx-GO_SCZ-Unnamed_291
Caption: top of the list by performing an incremental enrichment analysis (Methods, see Supplementary Data 4–**5**)  Supplementary Data 5 Gene ontologies of brain disorder risk genes based on cMAGMA
Genes (13): ADAM15, ARIH2, DENND2D, ERO1A, INHBB, KRTAP13-4, NHP2, NKX6-1, NUP62, RAD51B, VGLL2, WNT3A, ZEB2

Column: NIHMS1554664-supplement-Sup_DataSet_5.xlsx-GO_SCZ-Unnamed_292
Caption: top of the list by performing an incremental enrichment analysis (Methods, see Supplementary Data 4–**5**)  Supplementary Data 5 Gene ontologies of brain disorder risk genes based on cMAGMA
Genes (13): CEP170, FARS2, GABPA, HESX1, HIBCH, INAVA, KRTAP19-5, NLRP10, PHB2, ROBO1, SPTA1, TADA3, TBL1XR1

Column: NIHMS1554664-supplement-Sup_DataSet_5.xlsx-GO_SCZ-Unnamed_293
Caption: top of the list by performing an incremental enrichment analysis (Methods, see Supplementary Data 4–**5**)  Supplementary Data 5 Gene ontologies of brain disorder risk genes based on cMAGMA
Genes (13): CCKAR, CDKAL1, FIGN, FLCN, GBA1, GFPT1, JUNB, KRTAP23-1, PSEN2, SLMAP, UBXN2B, ZC3H12A, ZFPM2

Column: NIHMS1554664-supplement-Sup_DataSet_5.xlsx-GO_SCZ-Unnamed_294
Caption: top of the list by performing an incremental enrichment analysis (Methods, see Supplementary Data 4–**5**)  Supplementary Data 5 Gene ontologies of brain disorder risk genes based on cMAGMA
Genes (13): ARHGEF3, ASXL1, BAP1, DDX28, IRX1, KRTAP21-1, MMP16, PRKCI, RNF212B, RPL7L1, TAT, UBE2N, WDPCP

Column: NIHMS1554664-supplement-Sup_DataSet_5.xlsx-GO_SCZ-Unnamed_295
Caption: top of the list by performing an incremental enrichment analysis (Methods, see Supplementary Data 4–**5**)  Supplementary Data 5 Gene ontologies of brain disorder risk genes based on cMAGMA
Genes (13): ALX3, AURKB, DDO, IRX2, KRTAP21-2, NEUROD2, NKX6-1, NPHP1, PBRM1, RANBP3L, RARS2, RUVBL2, SYCE3

Column: NIHMS1554664-supplement-Sup_DataSet_5.xlsx-GO_SCZ-Unnamed_296
Caption: top of the list by performing an incremental enrichment analysis (Methods, see Supplementary Data 4–**5**)  Supplementary Data 5 Gene ontologies of brain disorder risk genes based on cMAGMA
Genes (13): CATSPERZ, CKMT1A, CNGA3, DDX41, KLF15, LCE4A, MEPCE, NODAL, RAD23A, RNF168, SIX2, WDR41, ZNF274

Column: NIHMS1554664-supplement-Sup_DataSet_5.xlsx-GO_SCZ-Unnamed_297
Caption: top of the list by performing an incremental enrichment analysis (Methods, see Supplementary Data 4–**5**)  Supplementary Data 5 Gene ontologies of brain disorder risk genes based on cMAGMA
Genes (13): ATF7IP, CKMT1B, DNAH2, H2AZ1, IL3, KIF4B, LCE2A, MTSS1, PRKCD, RPL7, SOCS4, SPAG16, SSBP3

Column: NIHMS1554664-supplement-Sup_DataSet_5.xlsx-GO_SCZ-Unnamed_298
Caption: top of the list by performing an incremental enrichment analysis (Methods, see Supplementary Data 4–**5**)  Supplementary Data 5 Gene ontologies of brain disorder risk genes based on cMAGMA
Genes (12): ADCY1, BTBD18, CCNB2, CSF2, DDX51, HDAC3, HOGA1, LCE2C, POLR2K, S1PR1, WDR82, YOD1

Column: NIHMS1554664-supplement-Sup_DataSet_5.xlsx-GO_SCZ-Unnamed_299
Caption: top of the list by performing an incremental enrichment analysis (Methods, see Supplementary Data 4–**5**)  Supplementary Data 5 Gene ontologies of brain disorder risk genes based on cMAGMA
Genes (13): ACY1, ATP6V0A2, GPER1, KCTD2, LCE2D, LYAR, MYO1E, NIPBL, RAD21L1, SOSTDC1, STXBP5, UTF1, UTP23
